Gene lists read by software from the paper's tables and supplementary files (Rummagene). Names were converted to human gene symbols, whatever the organism studied; row order is not kept.

Genes (14): DNAH17, DNAH6, FNIP1, GOLGB1, IFT81, IPO4, KIF13A, KIF17, NINL, PACSIN2, PCNT, PRC1, PTCH1, SEPTIN8
Column: PUL2-12-e12167.nxml--Protein
Caption: β‐arrestins **1**  β‐arrestin‐interacting partners in endothelial cells under shear stressSEPT8DNAH17DNAH6FNIP1GOLGB1IFT81IPO4KIF13AKIF17NINLPACSIN2PCNTPRC1PTCH1

Paper: PMC9751664
